Paper: PMC12824852
Source: Rummagene, which extracts columns of genes from supplementary tables. Genes are given as human symbols even where the study used another organism, and not in the table's order.

Column: NIHMS2132732-supplement-3.xlsx-Mouse-KAC_Han_2024
Genes (632): CDC42EP1 GSN TSPO CLDN3 MDK TGFBI RPL19 CBX3 SSR3 TARS1 MIF NDUFS6 DDOST HILPDA S100A16 HP SFN SEM1 RRAD MAP1B ATP2A2 TFPI2 IGFBP6 MET NQO1 MEST THBS1 ALG3 CCT2 BACE2 ZYX YDJC CANX ERGIC3 IGFBP4 TMEM14A MARCKSL1 MT-CO2 PGK1 GSTK1 ATF3 DNAJC2 PLPP5 UGDH JPT1 CTSB PGM2L1 TSPAN1 SEC61G ANAPC11 ACTG1 TMEM14C IMPDH2 QSOX1 DSP CALD1 DAD1 MRPS34 TSEN34 PFDN4 TGFB1 RPL22 SNX9 TMED2 RPL36 AREG YIF1A CCT4 IDH1 FXYD5 ARHGDIB TKT PARP1 CDKN1A ITGB2 RAMP1 SLC25A5 IFNGR2 RPS9 FHL2 SPINK1 TWF1 YBX3 EMP3 SLC39A4 TOMM22 MCTS1 PDZD11 UPP1 RPL38 SYNGR2 TNFSF10 CFL1 HSPB1 CRIP2 PSMB3 ARPC3 RPL32 DRAP1 SNRPC AHCY CXCL14 PFN2 HAX1 KDELR2 OLFML3 TPM2 CCT5 PGLS BNIP3 NENF COA4 FKBP2 RHOV CEBPB KRTCAP2 LGALS3BP TMSB10 SSR2 SEMA3C DYNLL1 BHLHE40 BCAS1 NT5E DHRS7 MPZL2 PTGR1 DUSP5 H1-2 GOLM1 PDLIM7 UQCC2 STRAP HSPA8 FOSL1 MUC5B RND3 CMTM3 EIF1 EEF1B2 HERPUD1 BZW2 PLIN3 RPL35A P4HB MAFF HTATSF1 FBXO32 PKM CLCF1 DPYSL3 SRSF9 ADSS2 ARF5 TPM1 RPL18A H2AC6 BZW1 PLAUR PPP2R1A PYCR1 BAX H3-3A NUCLEOLIN EPRS1 RHOC VASP ARMC10 PMEPA1 RPS5 SLC2A1 HMGA1 BANF1 TMEM123 ABCC3 NDUFS5 CLDN2 AQP5 HIGD2A SHMT2 CTSA CLDN4 LGALS4 G0S2 PTTG1 LAMC2 CKAP4 NACA TESC NDUFB4 HSP90AA1 COTL1 ALDH1A1 PDAP1 SERTAD1 ABRACL DNTTIP1 MARCKS PPP1R14B EIF6 SERBP1 NME4 CPD AMIGO2 SNRPE CARHSP1 RPL29 COPS6 RHEB ATP6V0B TMED3 CCL2 SLC50A1 MANF RPL28 CHCHD2 SH3BGRL3 CHID1 TFF1 PDLIM4 RPS25 TMEM45B HPGD SNRPF FIBP FAM162A ALDOA RPN2 SLC25A39 RPL18 EXOSC5 PTTG1IP CX3CL1 RCN1 TNFRSF12A SEZ6L2 TIMP1 CACYBP UBC GCLM CORO1B YIPF2 ADAM15 TXNDC17 HES1 HSP90B1 CHPF SPINT2 RPL27 LSR JUNB RAN RTRAF GGT5 ILF2 ZFP36L2 RAB13 FAM114A1 SLC16A7 PFKP CD2AP TRMT112 CCL20 YWHAZ SELENOH RAC1 S100A11 PLPP2 GNB2 MIEN1 ENAH LSM7 FKBP4 S100A2 TMED10 SLC3A2 SUMO2 ELOB GPX2 YWHAB RPS16 GAPDH HMGN1 SUB1 RAB34 HDLBP H3-3B CISD2 SSBP1 MPG HYOU1 TAX1BP1 APRT EDN1 HIPK2 SRPK1 AADAC LMAN1 RPL22L1 MRPL3 DNAJC3 SLC38A2 COL1A1 EPCAM TSPAN6 KRTCAP3 ZNHIT1 PLAAT3 CRLF1 SOX4 ANGPTL4 OCIAD2 PSMA7 H2AZ1 SLC1A5 PERP MLEC RPL12 HSPA5 TMED9 PLSCR1 ELF3 ITGA2 AZGP1 NSMCE1 RPS27A LCN2 IGBP1 IGFBP3 PFN1 MRPS33 HSPD1 ERRFI1 RPLP1 SMIM22 MUC4 JTB CCDC85B GDF15 CYBA PLAU SSR4 RHOB PDK4 TFF3 SORL1 CD82 ANP32B CCNI PGD SQSTM1 RPL14 MTPN PRSS23 HSBP1 PRDX4 EIF3I RPL7 PABPC1 DNAJB11 CXCL1 MRPL51 MEA1 METTL26 EIF3K TREM1 TTC3 TAGLN2 ARF4 PHACTR3 CALR WFDC2 GALNT3 KDELR1 CHMP2A TXNRD1 PDCD6 MIDN NAMPT RPL30 PAFAH1B3 ADAM9 MTHFD2 DGUOK SNU13 CIB1 HMGB3 BUD23 RPL37A PTMA VGLL1 TNFRSF21 CD74 RPS14 ODC1 PON2 RPS21 PDIA4 CCND1 PFDN2 IGF2BP2 RPS11 RPL37 KHDRBS1 SPDEF PHLDA1 MGP SNRPD1 PDIA3 ENO1 NAP1L1 CTSD TALDO1 LRRC59 BIK EDN2 BSG KLK6 RGS10 UFC1 GPX4 KPNB1 P4HA1 FAM3C CFH TOMM20 CD63 KRT8 PSMA5 CXCL3 RPLP2 CST3 CDKN2A PAICS SRD5A3 IGFBP2 ASS1 AKR1A1 LSM8 UBD MMADHC NUCB2 PIGT GRN RPL13 CTSE MRPL36 NEK6 LSM2 CLIC1 PMAIP1 PGC EIF4A3 CKLF SPATS2L POP7 LTF INHBB FBL NHP2 ARL1 PDLIM5 PHLDA2 LY6E CALU NME2 PPIA NPM1 DAP EIF4EBP1 ADD3 LDHA CRABP2 DKK3 GFPT1 PDIA6 UCP2 SLC16A3 KCNN4 EIF3E RPL23 ISYNA1 ECE1 STEAP1 COX6B1 LAGE3 PSAP TGM2 SDF2L1 TM4SF1 HNRNPA1 SRI BIRC3 NDUFA6 KRT18 RPS8 SERINC2 RPL15 RPL13A SLC35B1 HSP90AB1 MRPL24 AQP3 PLOD2 OSTC CYCS IER3 H1-0 RPL39 DUSP23 TMEM45A AGR3 CSTB LMAN2 GCLC CDH3 RPS6 STEAP3 TUBA1C CLDN10 SLC39A7 MT-ATP6 CRELD2 MMP7 PPIB BTF3 TNC FAU ASNS MGST1 ADGRF1 UBE2I SPCS1 PCBP2 CMBL ASPH STT3A NARF KRT17 RPS19 RPL10 MUC20 PRELID1 RPL7A SLCO2A1 TCIM RPS2 EIF3F RPL23A RPS4X NPDC1 CHCHD10 STMN1 CUTA PTGES AKR1B10 SLC44A4 UQCRH DDIT4 KRT10 RPL41 RPS27L RPL10A TPI1 PRSS22 RACK1 CLU SNRPD2 DDIT3 GUK1 POLR2H RPLP0 HNRNPC CLNS1A PDZK1IP1 FTH1 ITGAV SOX9 RPS18 CCT3 BRD2 LAD1 COX8A RASD1 RPSA RPS7 RPL36A KDELR3 CAPN8 ANKRD37 MGST2 HNMT AP1S1 ACTR3 MDH2 H2BC12 PCSK1N ZNRD2 CFB TMEM258 MYDGF FN1 CP CLDN1 CTSC LDAF1 RPL31 ST6GALNAC1 LITAF RPL5 ARF1 DNPH1 PRR13 PLTP LDHB HSPE1 AGR2 MRPS23 ANXA1 RPL8 GADD45A PRMT1 TRIM2 RPS3 TSPAN8 EIF3H TRAF4 SYTL2 RBM8A MRPS12 KRT19 NANS

Column: NIHMS2132732-supplement-3.xlsx-Human-pAT2-like_cluster1
Genes (296): JCHAIN SLC38A1 PDK1 ZNF532 SIPA1L1 ORM1 XBP1 CLSTN2 SYN3 ACOT1 FGGY MGST2 CENPW DLK1 ZNF385B AIM2 KDM6A RAPGEF4 EGLN3 GJB1 ARL5A PRKAG2 TPM2 OPA3 CHD7 CDK6 PID1 MAGT1 CCDC18 MBTD1 ACYP1 CFI SLC39A11 MUC4 SCPEP1 NUFIP2 MYO5C ST6GALNAC3 PPM1A ZFP36 LAMB2 CCND2 PALLD ENAH GSTM1 TMEM205 PSAT1 CCDC34 LGALS4 MIGA1 TACO1 TMED3 HEXB PTPN4 CPM GABRP DMKN PRG4 ECHDC2 TOPBP1 IDH2 IGBP1 ZNF521 TM4SF4 NAA10 MGAT2 IER2 DUSP2 SPINK1 YEATS2 ATAD3A NISCH CANX HSP90B1 ITIH4 STXBP6 ACSS3 DDOST NIPSNAP1 NUP210L ZFYVE1 LY6D THOC2 LYZ TIMM9 RFX7 PDE3B TINAGL1 TLN2 HMGCLL1 SMARCC1 POLA1 TIMM8A SVOPL ELOVL5 NCAPD3 C3 CTAGE1 SLC5A3 ATP8A2 RPLP0 ARHGEF10L LMAN1L L2HGDH IER5 COLGALT1 SLC1A5 IP6K2 NMNAT3 ATP6V0A4 RPS26 BMP5 PRKCG HP LARS2 ARHGAP5 SSBP2 DAB2 LBP LIPH RGS4 MTHFD1L ZEB1 MGA IQCB1 GZMB SLC25A30 RNF150 FGB ITGB5 PTPRN RND3 PECAM1 SCFD2 SELENBP1 THAP3 TSPAN4 NPC2 DKC1 MXI1 TAF1D TP53BP1 MIF FGA KCTD1 MYO6 TGM1 MDK IGF1R GPC3 SMYD2 CD302 IQGAP2 TEX264 PRPF39 ONECUT2 KCNH7 GPHN CDH17 NRN1 BBS9 ADAM12 CDKN1C TTC23L RBP4 UNC119 CAMK1D FOSB SUGCT SLC16A1 DST PDSS2 PGLYRP1 CTSZ SCGB3A1 MLLT3 PWP1 TTR RANBP17 MEGF11 RPS29 JDP2 HHEX PDCD4 ALB PALMD CEP112 EIF4G3 SMPD3 SNX6 EYA4 KCTD16 ACAT1 CKB MANF MIPOL1 ERI3 TSPAN3 RPL10 METAP1D STT3B XDH GALNT11 ABCB7 HPN CCL5 TSHZ2 SOS2 BBX CALML4 IL4I1 MFGE8 SHMT1 FKBP3 SHB FOS HERC4 SOX6 KIRREL3 POLG2 IFITM3 CLUH DHRS7 AATF RPL29 MAP2K5 FABP1 DDAH1 KDM5C CP ZMYND8 NBAS APOB KIAA0586 FRAT2 SMCO4 PLEKHG2 CDKN2A RBP1 CLDN2 BAIAP2 HIF3A NPM1 TXNIP IMMP2L TDRD3 PREX1 PDE4C ROBO1 NEMF CLIP4 ASIP GLIS3 MAML2 KALRN NEK9 MNAT1 ARHGAP24 VILL INCENP DMBT1 CRIM1 MUC5B BPIFA1 DDX1 BEX1 PDK4 MACROD2 PDE4DIP PTPRZ1 RRBP1 SEL1L3 DCTPP1 PROM1 ACAA2 C16orf89 IMPDH2 SEMA4A APOA1 JKAMP SGMS2 PNN IL31RA FCGRT PCNX4 MYCN SSBP3 ADCY8 PORCN PPM1N TCIRG1 HPX SGPP2 MAP4K5 RPL36A ENOX2

Column: NIHMS2132732-supplement-3.xlsx-Human-DATP1_cluster7
Genes (831): ZEB1 CKS2 IL4R PLBD1 ARHGAP24 HACD2 MED12L FYB1 INPP5A WNK1 ARL4C TNFAIP2 TGFBI SPRR1A NPEPPS PREX1 SIPA1L1 TM6SF1 RETREG1 CPD PRSS22 CHD7 LTC4S SH3KBP1 MAFF ATF3 NR4A1 SDCBP ETV6 TYROBP DUSP2 SUCO SIK2 FRY MUC5B EHD1 ADPRH LSP1 NDEL1 EGLN3 H1-2 CAP1 IKBKE ADAM8 ADGRE5 SELENON RGS2 CD47 ARPC3 FOS TMCC1 CLEC4E EPRS1 EFHD2 ACTR3 NOCT CDKN1A HCK TBC1D5 DENND4A PILRA MSN SKIL LCOR SNAP23 EXOC4 CYTH1 GADD45B FEM1C PSMA3 ZSWIM4 MDM2 GDA SKAP2 SELPLG TNFRSF1B CYBA JUNB LST1 IL36G NLRP3 SBNO2 PRKCD DDX6 TOB1 UCK2 THBS1 RBMS1 CSF2RA PLEKHO2 ARF4 RBKS COX17 MCTP1 TNFAIP8 CSF2RB FNDC3A TLR4 ATP8B4 CARD19 FAM20C CWC25 CHST11 KDM2A CD52 CAB39 LCP2 MCEMP1 TSHZ2 DNM2 PTPN6 UBASH3B PXN HAVCR2 CYFIP2 TMED5 KLF7 DST TANGO6 FBXL5 NFATC1 RARA GRK5 GK EPB41L2 ENTPD3 RAB31 PDLIM7 MXI1 FOSL1 GCH1 CXCL3 SMIM3 ARPC2 GMFG ATP10A IL18RAP HNF4A LPP MCL1 ELL ANKRD44 OSM APBB1IP NUP98 KCTD12 LYST GARIN1A LNPEP VAV1 CDK6 ICAM1 GFOD1 KDM5C DGAT1 PSD4 ARPC5 ABCG1 EZR TNFAIP3 LAMP2 PAM DMXL2 WWP2 EP400 C3 AFF1 RHOG HP STK17B SF3B1 BABAM2 TNIP1 PLSCR1 MYO1F BASP1 OGFRL1 GLS PYGL NIN CXCL2 MGAT4A FLI1 TES CD84 SLK NFKBIA LRRC8D RIN3 SYK MSRA PSEN1 ARHGEF3 S100A8 TM4SF4 SLC2A1 IER3 MGAT5 RTN4 ZDHHC18 CAPZA1 AIM2 BST1 ADGRE1 P2RY14 ENO1 GSN ZC3H12A PLAUR TREM1 BAIAP2L1 IGF1R CNNM2 CD33 ACTR2 STX11 RNF217 KLF10 CD101 CEP83 BCL6 IQGAP1 CRTC3 PGLYRP1 DIAPH2 CSRNP1 SEC24B MED13 FOSB SUSD6 CD300A PPM1A BCL2L11 IPCEF1 GNGT2 NFE2L2 FBXO11 RBM25 PEAK1 GPX1 ABTB2 MAP2K4 IFRD1 F10 THADA MAN2B1 ATF1 FERMT1 ARL15 GAB2 SPAG9 ARHGDIB DENND5A CLEC2D SLIT2 H3-3B RALGAPA1 WIPF1 PLEK MYO1D PTPRN ITGA6 PPP2R2A STAG1 SPTY2D1 SGMS2 KPNA4 SP140 DOT1L MYLIP GPAT3 VSIR GABPB1 IL1R2 CUL3 SOS2 GLIPR2 LAPTM5 LTF ASPRV1 NR4A3 PNRC1 RASA2 IQSEC1 PAG1 MAP3K14 MYH9 SIRPA PTPRZ1 STK10 N4BP1 PPP2CA SORL1 NADK CYRIB NFKBIZ ACTG1 SQSTM1 CD300LD CSF3R UBL3 TPD52 RLF EEA1 NFKBIE CCL4 SLC16A3 IER5 NUP210L RBM39 PRKCG CYTIP CDK12 CDC73 STAT4 ISY1 RAP1GAP2 SEMA4A CHSY3 PITPNC1 IL1A GCNT2 LRRFIP1 FCER1G RPS6KA1 TAX1BP1 CCNL1 CLDN4 JMJD1C TANK RGS1 CCR1 RUNX1 TSC22D3 HOMER1 CORO2A TMEM154 EPS8L3 TXNRD1 BTBD9 LMAN1L ATP11B SOCS3 CYLD PLA1A CD9 PTPN1 DOCK2 LRMDA EGR1 LDLRAD4 PSTPIP1 RBP1 MRPL33 PMAIP1 STK24 PAK2 NAB1 RAPGEF2 MSL2 ZBTB11 PPARD EMP1 MAST4 NCF2 LYN FOXN2 TRAF6 B4GALT5 KLHL2 SLA FMNL1 DIAPH1 TNFRSF1A TIPARP UPP1 GSR MCTP2 AGO2 CMIP MAP3K5 KDM7A HCST VIM DGKH MAP2K3 MTHFS RDH12 BAIAP2 MED14 KRT20 IL13RA1 SLC11A1 F5 ROCK1 PLAC8 USP34 RAPGEF6 THEMIS2 CREB5 PPT1 CD80 ABHD2 RABGEF1 PRDX5 BIN2 MARCKSL1 CMTM7 COTL1 PLAT CD53 SNX18 FURIN ITGA5 G0S2 CASK PRKCB CD37 MTMR6 CHD2 ANKRD17 EIF1 DOCK11 STAT3 BAZ2B PBX1 IFNAR1 SYNE2 PFKFB4 FOXA1 TRAF3 MEF2A USP32 FAS PTP4A1 CLEC12A FTH1 APP CD300LF CASS4 HSD11B1 LCP1 TGM2 RNF216 MAPKAPK3 PTGS2 CERS6 BAZ1A IFITM3 VPS37B PXK TNS3 EMD SYNJ1 GAS7 HDC PDLIM5 ST3GAL1 DDX3X MSRB1 RALGDS NPTN OLR1 KLF12 PICALM FILIP1L SRGN NFKBID NEURL3 ARPC1B IL23A RAB20 NBAS CAST CXCR2 ANKRD11 CHP1 MEGF11 PPP2R5A HCLS1 HILPDA GPC3 PHGDH CDK14 C5AR1 HCAR2 PTAFR NUDT4 ABCA1 HECA ITGAM CLEC4D ZFP36 PLK3 WDFY4 ITPR2 HPX BIRC3 GPR132 ITGA2 GRK2 SIK3 ATP6AP2 PDE4B FBXO33 KLF13 ENTPD1 ATF6 KLF9 ABCA13 MITF ZC3HAV1 CSF1R ATP7A PID1 CST3 CEACAM1 ACP5 JAK1 ZFP36L2 ANXA2 CLSTN2 TBK1 TEC NTNG2 MAN1B1 SERINC3 GPD2 LITAF LPCAT2 PTK2B OSTF1 FGB TLN1 EREG ETF1 MIA2 FGL2 MCU IGSF6 CD300LB NCF1 RRBP1 KSR1 FPR2 LMNA LRRFIP2 PPP1R2 PITPNA MPP7 NR4A2 CMTM6 RNF24 GRB2 HECTD1 QTMAN NINJ1 SLC15A3 ATRNL1 BTG2 REL RIPOR2 YWHAG SNX20 APOBR ANTXR2 RBPJ RHOA SLCO3A1 CXCR4 ORAI2 ATG2A DHRS9 PLIN2 GM2A SLC49A4 ARHGAP15 NFAM1 CDK2AP2 PSTPIP2 NEDD9 IL1RN ASAP1 ZFAND3 PELI2 TARM1 ALOX5AP MED13L VAV3 RHOH TUT7 GRINA HK2 MMP9 AP2B1 DOCK10 FNDC3B PFN1 SEMA3E PIM1 CD14 NFAT5 ABR MBNL2 JAK2 NSF CACNB2 PKM MICU1 ARRB2 CASP4 ABI1 FMNL2 ZYX ZFAND5 RNF130 RAP1B SIPA1L2 USP24 JDP2 HIF1A CLEC6A ELL2 RHOQ SLC22A15 RAB11FIP1 FPR1 RHPN2 MAPK6 CPEB2 FGD3 RAB2A ARIH1 NKTR LBR DAPP1 SBNO1 CPE SLC25A20 XBP1 ONECUT2 PAFAH1B1 GPSM3 SH2B2 FAM107B ASCC3 PPP1R3B RPRD1B FXYD5 PTPN2 ITGA4 AGAP1 PTPRE MEFV PTBP3 IFITM2 KLF3 XYLT1 NHERF1 PNPLA7 DHX40 ARHGAP26 ATP2B1 CCRL2 IPMK CORO1A PPP1R12B APOB SH3GLB1 MAN2A1 CD177 DDX1 CEBPB DDX5 RAC2 GDF15 ELMO1 TET2 TNRC6B RNF149 RFFL TMEM252 IL1RAP INTS6 DUSP5 IRAK2 INPP5D CYTH4 BRAF FGR PRKCA KLF6 NOTCH2 ARHGAP30 PLEKHG3 IRAK3 LGALS4 GPCPD1 ARG2 MAPKAPK2 TRPS1 PPP1R18 DUSP1 BCL3 LDLR IL10RA KDM6B IL1B ABL2 MAP4K4 B4GALT1 FOSL2 CDH17 ESYT2 EMILIN2 PLA2G7 NDFIP2 ARHGAP5 NCF4 LFNG VASP CD24 SKI SLC16A6 GMDS CDC42 SAMSN1 NSD3 UGCG PTPN12 SMOX ITGB2 SLC7A11 PPP1R15A RAB8B DUSP16 BCL2L1 TUBB6 GNAI2 TMCC3 OSBPL9 PPP4R3B ZEB2 PALLD WDR72 BHLHE40 LMNB1 ARL5B USP37 CORO1C NABP1 HERC4 PLCG2 ERBIN CFAP43 LRRC25 SPI1 SPATA13 GNA13 SEMA4D TLR2 CDK11B PTPRJ DACH1 CCL3 AFF4 PRKCE PIK3AP1 SELL VAMP4 STK40 SAMHD1 ANXA11 ANXA1 SLC38A1 GLIS3 SCIMP RPL29 BTG1 MYO9B TGIF1 IQGAP2 IFITM1 CSF1 OPTN MXD1 HSPA4L CHM MBTD1 NRDC TREML4 IFNGR1 SYNE1 FNBP1 BEX1 ATG7 ETS2 IL6R COQ10B NFKB1 CLTC FMNL3 MYADM SH2D3C TNF KLF2 MALT1 DOCK8 CD44 LMO7 RPS6KA2 ERO1A ALOX5 HMGA2 SSH2 TRIB1 POLR2A AGPAT4 TBC1D1 PLXNC1 NDRG1 STIM2 MPEG1 S100A9 ARIH2 CD274 GTF2H2 PTPRC TEX14 CLEC5A PIP4K2A

Column: NIHMS2132732-supplement-3.xlsx-Human-DATP2_cluster3
Genes (1144): YWHAG IL34 SLC22A23 SENP6 SEMA3E DOCK9 INO80 LGALS3 RBM39 EIF1 ATP2B1 STK25 CPM XKR4 WNT7A CARS1 NUFIP2 KLF2 KLF6 PAFAH1B1 IFFO2 MINDY3 NIBAN1 KRT6A KRT12 IER5 IPMK SYNCRIP EWSR1 PAN3 HEATR5A ZFAND3 ZFP36L2 BACE1 F3 NPEPPS ETV4 TM9SF4 MLPH PVR SETD2 CDK2AP2 PSIP1 USP14 SLMAP KLHL28 BBX PLAA SHOC2 EIF3C CDC73 EHBP1 DTNB SORBS2 IRF2BP2 LRRC26 ELK3 CDKN1A RASA2 TMEM163 ARPC5 RNF4 DNAJC13 TSPAN8 GLS CDK17 PAFAH1B2 GABRP TRIM44 TM9SF3 TMEM43 TRIO MAFF TCF12 PLEC COBLL1 ADAM10 MBD2 KPNB1 GALNT7 ALCAM TNFRSF12A MYO10 GSN RASA4 SEC62 PACRG TENM4 FGD4 ANKRD28 GAN LRRFIP1 MSLN KIF5B RRBP1 STK24 SF3B3 SIPA1L3 TSPAN1 CAB39 NT5C2 ANXA2 FURIN SLC35F5 HERC4 PLEKHA6 ROBO1 DNAJC7 TXNDC17 BOK B4GALT6 PSMA3 ORAI1 CAMK2N1 STOM EIF4A1 PSD3 TOGARAM1 APRT CELF1 CREB5 DDR1 ACYP1 CDC42 PTPN13 SLC35E4 HSPB8 ATRNL1 ATXN1 BASP1 SAV1 SDCBP2 TNIP1 BCAS1 CDC42BPA PSMD1 EPS8L2 SEMA7A SERP2 PPA1 RASAL2 KHDRBS1 CPE TOB1 PPP2CA TCIM CXADR RTN4 TMEM252 SYNE2 LARGE1 LAMP2 KRT7 YBX3 CD2AP FOSL1 KRT19 CEP164 PSMD14 NPLOC4 CCNL2 LY6E FAM3C DST LMNA TIMP2 TJP1 AGAP1 SCPEP1 CEP170 PTK2 EXOC6B SMYD3 SLC20A2 GSK3B PPIP5K2 YBX1 KLF12 EHF PPP1CB EYA3 CNOT2 GALNT3 TPM4 GIPC2 RAD23B FARP1 TOR3A RALGAPA2 HNF4A SLC12A2 PBX1 SBNO2 UHRF2 FAT1 CLTC RUNX1 TBC1D1 NIN RBM6 FNDC3B PERP PKM CLDN7 TUBA1C SBDS RREB1 TMOD3 HS3ST1 CDK14 ARHGAP21 TUT4 TOR1AIP2 SRPK1 PROM1 CCND1 ABCC3 ARID4A SDCBP RSL1D1 HIF1A FNIP1 JMJD1C EPS8L3 BAZ2B PATJ SNX12 KLF9 STEAP2 ATXN2 ERH VPS37A IGFBP3 SLC2A1 RCC2 RAPH1 EMP1 S100A10 TBL1X USP24 CTNNA1 CXCL5 PIP5K1B TSPAN14 NOL4L TSPAN5 SPECC1L CELF4 SNRK JRKL SMARCC1 GGNBP2 HPRT1 FLT1 MSN DUSP1 CAMK2D TSHZ2 GJB4 LARP1 OPHN1 GTF2H2 TIAM2 CD164 CMAS PLS1 SLC9A2 RHOB PMEPA1 VPS37B PTPRE RPTOR SPRR1A PTBP3 ST3GAL4 SMURF1 LUZP1 ROCK2 MYOF CAPG CAST SYNJ2BP BCAS3 BRD4 UBR4 GPRC5A ANXA7 MGA UGDH TIPARP POLR2A CALD1 GPATCH8 SPINT2 PTPRA NBAS ARPP19 SNX6 SNRNP70 TUBB4B BAIAP2 PDSS2 MUCL3 ZFAND5 CERT1 ENAH SACK1E GNB1 WNT7B VMP1 ABTB3 BCR TSPAN7 UBE2D1 LHFPL6 PIP5K1A CAPNS1 YWHAZ IFT43 DUSP18 GCLM ATP13A3 FGD6 HDAC6 CEBPG SSBP3 SH3PXD2A VIM PSMD12 PLSCR1 CLOCK ZDHHC18 GALNT1 RNH1 LMAN1L EPCAM APOBR PAK1 CDYL ZFX EVI5 KCMF1 G3BP1 PTGES EAPP CLIC4 UTS2 PDLIM7 PRPF39 LINGO2 SDF2 HBS1L FOXA1 HMGA1 CLDN23 MEGF11 TPH1 SERGEF CRB3 FRMD4B MAP2K4 DNAJB6 DIPK1A STX3 SCN8A MAP4 SLC25A24 HILPDA SAMD4A ATP10A SCAPER DNAJC8 OASL BTBD10 ASAH1 MIER1 BAZ1A FERMT1 TMSB10 MPZL3 B3GNT3 PLS3 SMAD4 PRKCG ANXA3 TMED10 KCNK5 TECPR1 ARHGAP5 CNIH4 UST CTSE DSG2 MBTD1 SNX9 POF1B MVP ESYT2 SGMS2 SOCS5 ZSWIM4 BAIAP2L1 BSPRY MGAT5 GPR137B SOS2 CXCL3 AP2B1 MAP2K5 PGAM1 CD44 SMARCA4 MSMO1 DLGAP1 SMG7 PTPRZ1 HINT1 CYTH2 IQGAP1 SCAF8 PDLIM5 DHX40 SNRNP48 MTDH LPGAT1 TM4SF4 KLF5 CEP112 TNPO1 IER3 ETS2 NCK1 HSD17B12 MAP2K2 RBP1 HNRNPAB UBE2B UBE4A PDCD6 F2RL1 CDA WIPF2 TANGO6 RANBP17 THSD4 LPIN2 QTMAN UBTD2 MID1 NCKAP1 CDC42EP5 ACTG1 CDH13 PFN1 APBB2 MIPOL1 RBMS1 PHGDH ELF3 KMT5A TRIP12 CTNNB1 GADD45G MFHAS1 PGM5 ABHD2 ANKRD50 PRSS23 PLCE1 SPECC1 KRT23 SLIT2 AFDN ST14 FAM20B S100A13 MYO9A PPP4R3B MAP3K2 FGB SDC4 ANO1 RBM25 GPD2 PTP4A2 OXR1 EIF5A SBNO1 PLAC8 EEIG2 ANKRD17 ARHGAP22 RAPGEF6 FLNB BRI3 KLF3 ACTR2 AKT3 AKIRIN2 CDV3 PCMTD1 RASEF DHRS1 KLHL2 TNKS2 PURB MAP4K5 ODAD1 YWHAE SNX24 UBE2Q2 SIPA1L1 ATP1B3 HSPA4L ABCC4 RALGDS PHF23 NDRG1 TM4SF1 SEMA3C NCK2 TAF1D LIF UNC5B SLCO3A1 CWH43 KALRN ARHGAP28 PDGFC YWHAH CHRNB1 MXI1 MORF4L1 MCU USP9X TPD52L2 WARS2 UGCG CHSY3 STN1 ATF3 LGALSL NEDD4 SPP1 RDH10 ATP2A2 PROX1 PSMD8 FOS DOCK11 TRIM24 SH3D19 TLN2 NRAS LASP1 NLK YWHAQ PDXK UBE2G1 PURA KRTAP17-1 NBEA PLAUR SCAMP2 GDF15 NUP210L PNN ROR2 DNM1L REEP3 TTC9 KIF2A PCNX4 ISCA2 KMT5B MGAT3 NEMF DYRK3 VILL LAMA3 CTSL WDR72 FAM107B CD24 JKAMP RERE LAMC2 PTPRK KDM1A KTN1 RAP1GDS1 ITGA2 FBXW11 PTPRN LCOR RND3 KLF13 HMCES STAM COPS8 FHL2 MYH9 LGALS4 FAM222B ATXN2L CCDC88A DNAJC10 ATG9B TGFBR2 ENO1 INO80D HECTD1 GHR DDX5 ACTN1 LRRC8B RAB11FIP1 MAP1B JPT1 PAK2 PPP1R2 PDK4 PRKG2 LRRFIP2 HTRA4 CRIM1 MAML2 TMEM117 RNF11 RANBP2 PPP2R5E RAB6A RHPN2 SLC44A1 STRBP TRAPPC6B CPD ASAP1 PHC2 BMP6 RNF130 DSP BPTF GTF2A2 TSC22D1 ZCCHC10 MYCBP2 LURAP1L TES SFN UCHL3 KPNA3 ABL2 MAP3K20 MUC5B PLP2 PCYT1B LAMC1 CSNK1G3 GPR39 CORO1C PSEN1 SCARA3 ARHGEF12 LAD1 NDNF PCGF5 SRC PAM SSH2 AIG1 ARHGAP26 MISP CHM ATP6V0B NBL1 ARHGAP42 NT5E BTG1 ST3GAL5 FUBP1 APPL2 KLF7 TFF1 TM2D1 SLC4A4 ANXA4 PRPF40A SMAD3 CADM4 MBP CTNND1 TMBIM1 MLLT3 CD151 METAP2 VAPA ECM1 NAV1 DEGS1 EMP3 ZBTB7A PFKFB4 SUGCT CUL3 TMEM131 ERBB3 STAG1 SFR1 FRMD4A UTP18 MYO6 RPS6KA3 SRSF10 ITGAV PSMD11 EREG ITGB4 RAPGEF2 MED13L DOCK7 SMURF2 TMX1 PITPNC1 PPP2R3A RAC1 PHIP P2RX4 VCP KCNK1 KDM5C RNF111 ADSS2 NKTR EIF4G1 ARL8A KLF4 GTF2IRD1 MIA2 MBOAT1 MGAT2 OTUD7B KCNU1 CLU IL24 CHD7 XRN2 NDFIP2 ACVR1 LMO7 LDLRAD4 CEMIP2 MBNL2 PRRX2 TUBB2B CD9 ARHGEF5 EIF4EBP1 IGFBP4 ELF1 RASSF6 S100A14 AREG ERGIC1 TIMM8B RHOC IRF6 SRPK2 TRAF4 SMS AHNAK ASCC3 B4GALT5 FBXO33 RNF217 GOLM1 CARD19 DUSP10 MYO1D FAF2 HACD1 SELENOI PCMT1 SPNS2 SH3GLB1 REV3L RLIM SMPD3 TPM1 ZFAND2A CMPK1 PTTG1IP PLAT SRGAP3 NBEAL1 UBE2E2 PLCD3 NRN1 NRIP1 CDH17 UBE2K CLN3 CHMP4C CDH1 PPM1A ARF6 RGS16 CTTN PRKCA EZR BZW1 ZFYVE9 ARIH1 PGK1 MALT1 KCNQ4 PLPP2 RHOA EGFR DLG1 USP6NL CCDC12 RASSF1 CSNK1G1 ECE1 NFKBIA DOCK4 NGF RICTOR FLNA PSMC6 NES MAP3K5 INHBA SLC35D1 IGF1R AFF4 SIK2 ASAP2 DENND4C DUSP6 GCLC LYSMD2 LIMA1 TANC2 MYO1E RPL29 PIM3 GRPEL2 PTK2B FAM135A HK1 PHLDA1 SRSF5 MORF4L2 DDX1 KMT2A SRGAP1 USP3 ONECUT2 WDR26 IQSEC1 MAP2K1 UBE2R2 HUWE1 CAPN2 KIRREL3 PKIB MTHFD1L SHF FBXL20 CEACAM1 CDKN2B TEAD1 CACNB2 CACNA1H ARL4C EPHA2 HSPB1 GMEB1 GCNT2 EPHA4 SBF2 TNIP3 IQGAP2 EPC2 RETREG1 NCAM1 DUSP2 GSTO1 RASGRF1 FAM3D UBB TEX264 EPB41L2 NDFIP1 MED6 PPL MICAL3 CDK13 SAMD8 RUNX2 CLDN2 TRIB1 KRT18 AIM2 TCF4 CNKSR2 ZCCHC7 CLIC1 UBE2J2 GSS UBAP1 OLA1 RAB22A GMDS CDK19 PKP4 ST3GAL1 BTC AUTS2 ITGA3 MFGE8 CCN2 PHACTR4 TPM3 S100A11 RAP2B GCNT3 TIMM9 PDCD6IP ABR TINAGL1 CDH6 UBE3A RTN3 SERPINB5 AMBRA1 ME1 PUM1 GSR JUND MAST2 OSBPL10 PAX9 HSPA4 ELK4 TLE4 LRRK1 CFL2 UNC13C PAQR5 PDCD10 ARHGEF28 SEC23A HMGA2 UTRN SAMD4B ARPC2 HPX CXCL1 EIF6 ZDHHC5 ODF2L NR6A1 PHF3 NRP2 UPK3BL1 PTPRJ PDCL3 RAB31 TNF RASA1 FAF1 MYO5B MPRIP ATP6AP2 GPA33 KDM6A PPP2R2A SLC16A3 ITPRIPL2 PITPNA LYPD6B RNF24 TNS3 TPD52 FAR1 UBALD2 ANKRD11 NSMCE2 DUSP4 FCF1 TMTC2 EFHD2 SLC25A30 TSPAN3 TXNL1 ITGB1 PPP1R12B NFIB PIK3C2A CDCP1 GOLGA4 KRT14 LRRC20 TAF15 NIPAL1 MUC4 PALMD SMOX PXDC1 MAML3 CDK6 ANXA8 PPP4R1 TBC1D12 ACTR10 RALA NHSL1 LPAR1 RAN ATF6 PLEKHG3 CFAP69 MEF2A FNDC3A BABAM2 CAP1 KLHDC2 KRAS PSMB2 EHBP1L1 USP53 SRD5A1 MACROD2 MYADM CLIP1 KRT8 CAVIN1 AGRN FN1 ZNF292 RALGPS2 SERTAD2 USP34 FMN1 ACADM AFTPH SQSTM1 MAP1LC3A MICU1 PTGES3 MAST4 CDYL2 STIM2 TNFAIP8 NFE2L1 SPATS2 SOX9 TPM2 CHIC2 RELB PRSS22 TGM1 MAL2 KLF10 TACC2 KCNN4 IL1R1 U2SURP ANXA1 PKN2 MYO5C ALDH1A3 CLDN4 F2R KIF5C F11R TGIF1 PDE4DIP CAVIN3 SMG1 CANX GPAT4 NAA15 DHX32 ITGA6 TMCC3 GLG1 TJP2 NARS1 WASF2 AGO2 ABTB2 KDM2A MAPK6 MGAT4B LPP NFAT5 NR3C2 CADM1 TNKS MAFG ARHGEF10L CAV2 GLIS3 CGNL1 CCDC68 SMAD2 S100A16 GTPBP4 CDC42SE2 SLK PCDH1 KRT20 ZFAND6 FFAR4 MCTP1 PMAIP1 DAAM1 ELOVL7 RAB2A S100A6 OGA CASC3 PEAK1 MNAT1 DCAF5 PLEKHA2 LSR CORO2A PTPRS CDKN2A PALLD NPTN EYA4 CLDN3 CXCL16 PDLIM1 IGF2BP2 ANXA5 EPS8 PYY

Column: NIHMS2132732-supplement-3.xlsx-Human-PKCι_signaling
Genes (284): DDX42 EXOSC2 PIN4 TSLIG3B CCAR1 POLR2E RRS1 MBD3 RMP24 ABCF2 BCAS2 UTP14C EIF2S2 FLNA EXOSC8 DDX47 HNRNPC BLM XPO1 TTF1 MDN1 FAM120B UBTF TRMT6 EBNA1BP2 HP1BP3 GRSF1 NOL9 ARPC1A UTP6 BRIX1 EMG1 HNRNPR CCDC59 SRSF3 DDX10 EEF1G NIFK PLRG1 SERBP1 RPS11 COIL APEX1 ZNF638 TLE1 NSA2 TRMT112 SPOUT1 PA2G4 MRM2 RRP7A UTP20 RBM19 HNRNPF DKC1 SIRT7 SNRPD2 SNU13 DDX5 KRR1 MAK16 RBIS NPM3 DHX33 WDR43 DNTTIP2 ACTG1 DEK TSR1 PWP2 AATF DDX27 PRDX1 SRSF1 NSUN2 RPP38 SUV39H1 NOC2L IMP4 MYBBP1A NSUN5 LTV1 CSNK1D BCCIP WDR46 CENPB SNRNP200 ZNHIT6 LAS1L UTP15 NKRF CDKN2A DHX35 EEF1A1 CSNK1E HNRNPD ZCCHC9 CDCA8 BUB3 RPF1 DNAJC21 TGS1 RBBP4 SETX PPIB RBM34 DDX41 DHX37 DYRK1B SRFBP1 FRG1 RPSA SRSF5 KRT18 CSNK2A1 CPSF7 SENP3 NOSIP FCF1 AFG2A LUC7L2 RBM4B PNO1 DXO NOM1 ESF1 CEBPZ TSR2 DDX52 EWSR1 KIF2C RPP40 SF3B6 SUB1 NPM1 EEF1A2 EXOSC10 CDK7 DDX31 GSTCD RUVBL1 PHF6 NOC4L FEN1 BMS1 PELP1 TOP1 NOC3L MTREX DDX18 PES1 IMP3 PCNA ZFC3H1 CCT2 GTPBP4 UTP4 HNRNPL RIOK3 POLR1A MRE11 ABT1 DUSP11 RTCA UBE2I RRP9 HMGN4 PAK1IP1 KPNA3 IFI16 ELOA PRPF3 POLR2H CDK9 PDCD11 NOP56 HNRNPU RFC4 NCAPG2 NOL10 NOP58 RPP14 SMC5 UTP18 EXOSC5 SPTY2D1 SKIC2 RUVBL2 NOP53 EXOSC6 DHX15 BUD23 BOP1 RTCB RSL1D1 PINX1 UTP25 MTG2 NHP2 MPHOSPH6 POLR1B EIF4A3 DDX24 RRP15 MROH8 ILF3 UTP11 GNL2 DDX51 SDAD1 RRP1 NAT10 UTP14A TBL3 WDR12 RNF40 PRPF8 NOL6 MRTO4 TRMT1L DHX8 TCOF1 TOP2A XRN2 KRI1 NOP16 EXOSC7 POLR1F CBX3 SF3A3 ARPC4 RCC2 KRT7 RPS3 PARN WDR36 FABP5 NOB1 NUCLEOLIN WDR74 LSM6 NGDN FARSB DDX1 RFC3 EIF5A LSG1 EIF2AK2 CDC5L PRKDC ISG20L2 WDR75 SRPK1 RIOX1 TCERG1 HEATR1 TMA16 EIF2S3 RCL1 WDR3 NOL7 FTSJ3 DDX54 RRN3 MPHOSPH10 TOPBP1 TUFM EFTUD2 DDB1 MED21 ZNF106 NOP14 THYN1 DNAJC8 EXOSC1 PPAN DDX49 RRP12 RING1 CSTF1 VRK1 FBL STEEP1 PRPF19

Column: NIHMS2132732-supplement-3.xlsx-Human-TLS_signature_Patil_2022
Genes (13): IRAG2 AICDA MZB1 DERL3 GAPT SLAMF7 BANK1 GCSAM FCER2 TNFRSF17 HVCN1 JSRP1 SUSD3
